Source: Rummagene, which extracts columns of genes from supplementary tables. Genes are given as human symbols even where the study used another organism, and not in the table's order.

Genes (6): BAG6 C6orf47 CLIC1 GPANK1 MSH5 PRB3
Column: main.nxml-Table_1-Code; main.nxml-Table_5-Code

Paper: PMC10869773
